Source: Rummagene, which extracts columns of genes from supplementary tables. Genes are given as human symbols even where the study used another organism, and not in the table's order.

Genes (44): SRGAP2, SECISBP2L, GPR68, PPP2R5B, BMP8A, C5orf24, GOLM2, AFF4, TXNDC15, THBS2, SLAIN2, SLC39A13, AXL, LTBP2, ZNF490, BICC1, ZFYVE1, RHOQ, SOCS5, EVI5, COL3A1, SYNGAP1, RAB31, ANTXR1, CHSY3, GINM1, ZNF641, PPM1F, FAM114A1, LIMS1, CALHM2, RUSC2, SRPX2, IDS, COL5A2, VCL, SEC24C, SYDE1, ITGB1, ARHGAP22, PXDN, GNA12, EHD2, TMEM43
Column: main.pdf-2-SNED1

Genes (57): CSRNP2, DCHS1, ZYG11B, SNX18, EDNRA, ZNF500, MEF2A, PRICKLE1, PLXDC2, NLGN2, DYNC1LI2, VSTM4, LAMA4, ENTPD1, GOLGA3, MSANTD3, KCTD20, VPS39, PLEKHO2, RAPGEF1, COL6A3, SGTB, PHF21A, ITGAV, HIC1, ZEB2, EPN2, IL1R1, MAP4, ARHGAP31, ATP8B2, TGFB1, KRABD2, DDX6, LRCH3, NR3C1, HIVEP2, DPP8, SEMA4C, LBH, BTBD19, CREBRF, FTO, PKD2, C1R, GLI2, INPP5F, TSPAN14, SH3PXD2B, FCHSD2, RETREG3, TWSG1, PALM2AKAP2, XIAP, GRK4, NUMBL, AP3M1
Column: main.pdf-3-ID

Paper: PMC10362185
